Paper: PMC12131663
Gene lists read by software from the paper's tables and supplementary files (Rummagene). Names were converted to human gene symbols, whatever the organism studied; row order is not kept.

Column: 12894_2025_Article_1816.nxml-Table_2-Gene
Genes (8): TSC2, ERBB3, MT-ND5, NRAS, MTOR, TSC1, PTEN, TP53
